Paper: PMC5348626
Source: Rummagene, which extracts columns of genes from supplementary tables. Genes are given as human symbols even where the study used another organism, and not in the table's order.

Column: WJGO-9-105.nxml--Unnamed_0
Caption: in CIMP+ and CIMP- samples by aggregating point mutations at the gene level (Table **6**)  Genes differentially mutated between CpG island methylator phenotype+ and CpG island methylator phenotype- gastrointestinal adenocarcinoma samples1KMT2DARID1ARNF43CSF3RSOX7PIK3CAPAX6ATMKRASEGR1GATA3KMT2CALDH2CDK12SAFBBCORPTENAXIN2CTCFPALB2ERBB3ERBB4FBXW7CICHLA.AMSH6ERBB2CASP8SMAD4TFE3APCNRASSMARCB1IGFBP7TBL1XR1
Genes (28): GSDME IRX1 CDH4 ADAMTS18 ECRG4 LRRC3B TP73 FAT4 NRCAM MAL RASSF2 PHOX2A ERBB4 GALR1 PAX6 HTRA3 SLC5A8 TFPI2 CNTNAP2 SCGB3A1 WIF1 AKAP12 UNC5C TWIST2 TMEFF2 WT1 ATP8A2 TBX5

Column: WJGO-9-105.nxml--Gene
Genes (34): MSH6 PTEN ALDH2 CASP8 ARID1A TBL1XR1 CSF3R KMT2D IGFBP7 PAX6 FBXW7 CIC APC SOX7 RNF43 NRAS TFE3 KMT2C BCOR GATA3 ERBB3 CTCF KRAS CDK12 ERBB2 PIK3CA SMAD4 EGR1 ERBB4 ATM SAFB SMARCB1 PALB2 AXIN2
